Paper: PMC8051735
Source: Rummagene, which extracts columns of genes from supplementary tables. Genes are given as human symbols even where the study used another organism, and not in the table's order.

Column: JCMM-25-3912.nxml--Unnamed_7
Caption: A total of 1516 and 1**2**  List of differentially regulated circular RNAs in early‐stage breast cancerMAN1A2CSTF3ETFAEPB41L5ACVR2APIKFYVERELL1MAN2A1AL078639.1CRIM1APPBP1ASH1LSLC37A3JMJD1CTIMMDC1TRPS1ERBB2BOCZMYND11STAMPTK2PHF8DNAH14NOX4TMTC1
Genes (24): TMTC1, EPB41L5, MAN2A1, DNAH14, MAN1A2, ERBB2, TRPS1, ACVR2A, CRIM1, ASH1L, NAE1, PIKFYVE, RELL1, SLC37A3, BOC, TIMMDC1, STAM, ZMYND11, PTK2, CSTF3, NOX4, PHF8, JMJD1C, ETFA
